Paper: PMC12283072
Gene lists read by software from the paper's tables and supplementary files (Rummagene). Names were converted to human gene symbols, whatever the organism studied; row order is not kept.

Column: elife-93170-supp1.xlsx-Supplementary_File_1b-Supplementary_File_1b_Differentially_expressed_transcripts_from_neuroendocrine_component_sub-clustering_and_groupings
Genes (2240): MARK1 ZFR MAP4K4 CACHD1 GFRA1 DCXR ERN1 SELENOK SLC23A2 SYT1 IGFBP2 EHMT1 EPB41L4A EEF2K EPHA5 BAALC MRTFB MAPK10 BBLN FAM171A1 FAM163A VWA5B1 DNAJB6 SRSF10 DYRK1A CLDN3 CALD1 FHIT SLC7A5 KANK1 ELAVL3 USP13 MSRA LINGO2 MAP1B SRSF1 FARSB SPATA13 CCNB1 ZNF827 POU2F1 TLK1 LCORL CPLX2 TRA2B PIAS1 PGAP1 HECTD1 INO80 IRAK1BP1 PCNA OTUD4 CERS6 LARGE1 BIRC6 PDE10A FSTL4 CHCHD6 TTC17 FCHSD2 KCNQ3 IFT54 TPX2 FAM135A RPL30 MLLT10 EP400 ZFAND6 ENOSF1 ITM2B FMNL2 TFF3 GLCCI1 XPR1 SPG7 RAP1GDS1 OCIAD2 PHPT1 CKAP5 ARPC5 VWA8 BABAM2 PCDH7 IPO9 EEF1D SMAD3 NAT10 ANTXR1 KDM4C PDZD8 SLC3A2 B4GALNT3 SIPA1L1 LRP2 CKB KHDRBS2 MEF2A NDUFB2 AKAP13 MYC ZMYM2 SELENOW BRK1 NRXN1 TRIB3 CCNI PHC3 KMT2E NRXN3 JARID2 IQGAP2 ADAM22 CHMP4B STK39 DTNB FRMD5 CEP85L FAT1 ACTN4 HLA-C ID2 CREBBP LAPTM4A ADCY3 MAGI1 TEX10 ZNF292 CELF2 PRKG1 CADPS2 LARP4 RPS14 DCAF10 ANK2 BTG3 SLC36A4 PAK3 DYNLRB1 RHBDL3 HNRNPD FXYD5 HNMT RPL35 LRPPRC SIK3 RUFY3 RALYL SEMA3A RORA PAIP2 TXNIP CNTN2 ZBTB16 PITPNB NEUROD1 HSBP1 GTF2I KITLG EGR1 KLF7 RPL17 TBL1XR1 HUWE1 ULK4 DTNA CEP170 RAB3GAP2 RNF130 PMAIP1 BAZ1B EPS15 TMSB15A CRADD SRRM4 ALDH18A1 SUGCT TBC1D5 PTPRS DOCK3 RTN1 AGR2 CAMKMT KDM1A HMGN3 IFITM3 ZCCHC14 ITPR1 DYNC2H1 KHDRBS1 GOLIM4 ADAMTS2 DSCAML1 PMM2 FANCA FUT8 UBE2C RPL9 USP7 OTX2 RHOC USP15 FTH1 MACF1 TLE4 DDHD1 ZNF521 KLHL24 SESN3 SAFB ATXN7L1 EPCAM PPP2R5E NLN MDK TTL NALF1 PDZRN3 LRRC7 CHRM3 KATNBL1 TRAK1 KDM2A CLASP2 PPFIA2 HIGD1A JPT1 PSD3 SLC1A3 STRN3 ST6GAL1 EDIL3 DYNLT1 BACH2 KRT19 SERF2 CD63 LHX9 WAC FAM184B NOP10 AP1M2 LARS1 LDHA QTMAN LRIG1 SERPINH1 E2F1 BMERB1 DACH2 MYO1E TAGLN2 H1-3 PTTG1 USP31 DNAJB1 FADS1 NRF1 H3C8 PKN2 RAB11A GSTO1 DNAJC12 ITGA4 PSRC1 IGFBP5 FAM110B CENPE NOL4 SHF PRDX1 RAB3GAP1 IP6K2 MGA MGST1 CDH7 CHCHD3 QSER1 GABRB3 IPO7 WFDC2 ANXA2 SLC16A3 KIF13A PDCD5 GUCY1A2 CABLES1 ECT2 BCKDHB KAT6B PGAM1 PCBP4 SLC16A10 PRSS23 SRGAP1 SEC61G CSGALNACT1 HSPA1A NOL10 HERPUD1 FAM120B RPL22 POU6F2 RSPO1 GINS2 STOX2 CALN1 ID3 IDH2 HPCAL1 ATP11A DDX5 SLC38A1 TMEM256 GPR137C POLR1D SNRNP200 TENM4 RNF169 OST4 APOBEC3C AGO3 EIF4G3 EIF3B DENND5B MBD5 ID4 CLU MON2 GLUL TCERG1 NEK2 MAD2L1 UBE2K ADGRL3 GNGT1 ANKRD11 SPINK1 RNF144A TCEAL7 RNGTT G0S2 NAA15 SMAD9 TFAP2D TRA2A ATP6V0E2 DLG2 ERC2 COL4A2 UBR1 AFAP1 ADARB1 PRMT3 RPS28 INSM1 WWP1 KIAA1328 SORBS2 RPL10A KIAA0232 SLC44A5 KIF21A C8orf82 LRCH1 ZDHHC21 PTPN4 ATE1 SHOX2 STXBP5 DYM RPSA GOLM1 DGKD YWHAH MAGI2 CLASP1 PSMB2 ERG28 TPP2 SQSTM1 PAFAH1B1 KLF5 MACC1 SUPT3H EEF1A2 FEN1 TRRAP UGGT2 LGR4 KLK12 TENT5A ZZZ3 PSME4 NGRN MGAT5 GTF2IRD1 FARP1 ZFP36 SAMD12 TMEM14A DCTN2 WNK1 UTP20 TBC1D32 NIPBL CD24 TSC22D1 PIP5K1B SYP NAA16 ST3GAL3 MANF AKT3 KLHL13 OAZ1 SFMBT2 PARG USP25 VIM CD2AP GIMD1 GABARAP SBF2 AFDN TAGLN3 NAA25 PAXBP1 PEG10 MAP2 TUBA1B ADD3 ASPH CRACR2B JAKMIP2 IGSF1 PPP1R15A CAPRIN1 RHOB CEP112 FOCAD ABTB3 HCFC1R1 SRI PHF21A RPL13 UBE2S CCER2 LSM14A MAP3K4 CBFA2T2 H2AC11 FAM117B ZFYVE9 RANBP1 RALGAPA2 FHOD3 KLC1 DIP2B ABR MAML3 IGF1R TMED2 CTSL SDK1 EIF3D FBXW7 TLN2 TRIO BTF3 DZIP1 RPL32 RPL14 GADD45G B4GALT5 PRKCE SETBP1 SMCHD1 NSD2 CEP350 GIGYF2 RNF150 DDX46 SPIRE1 HERC2 CYSTM1 CA9 ZFHX4 STMN2 WDR59 DIS3L2 FAM13A AURKA LARP1B SRPK2 ATP13A3 TTC27 ST14 LDB2 LRP6 IFI6 DSTN BAZ1A RSRC1 ZNF609 SPON1 CNNM1 TLE5 MPPED2 RPRD2 SH3D19 AGPAT2 PPP6R3 ATF7IP2 TAF15 TAOK1 RABEP1 TMED9 ATP6V0B GDI1 DEK CNTN3 COP1 PUS7 AGPAT5 PBRM1 PTPRJ ATF5 PHF3 DENND1B EIF1 PTPRN2 SIVA1 NPEPPS SLC6A15 HMGCS1 EPHA7 METTL15 ALCAM IFITM2 SLC2A13 PRDX5 RPS2 NXN SRP14 CSPP1 TYW1 EYA1 CUL3 AUTS2 H3-3B MIB1 RPS13 FKBP9 ZNF148 POLA1 MARCHF6 HPCA MDM2 RPL19 SCN3A TRAF3 ATAD2B FSD1L CDC42EP3 DGKB PRIM2 CNOT1 INVS ZMAT4 SCG2 ADAM23 PDE3B NFKBIA POMP SSBP2 MAGI3 KLHDC8A UBE3C CAMSAP2 WASF1 TENT2 HES1 POLR1A SAMD4A INHBA HIBADH GDF15 NUF2 WASF3 CCN2 PLK1 RBM39 PIK3R3 PCSK1N RPL39 EIF3A MBOAT2 VPS54 MGST3 HS2ST1 KLF6 ELF3 CECR2 RGS17 COL2A1 FABP5 FOXK2 MEAF6 FRMD4A PFN2 SYCP2L ESRRG SPEN C18orf32 CHD7 AURKB SCAPER PRKAA2 AGO2 HMGB3 DEPDC1B NTM SOX2 MACROH2A1 SINHCAF NCAM1 ORC6 SNX25 STRBP CDK14 DIAPH2 RPL34 UVRAG FMN2 AFF2 KCNQ5 H3C15 ENAH SUCO ADAMTS19 ZNF385D SOS1 NUP160 BCAT1 HNRNPH1 RCOR1 CCDC200 RNF216 RPTOR FOS GDAP1 AKAP6 GAB1 TBC1D22A CAB39 CLYBL KCNH7 ANAPC1 PTPRA AOPEP KRT7 MTREX TSEN2 TENT4A CALY HOOK2 SCG3 CENPP CENPX MYH10 SF3B6 CUL4A CYCS SEPTIN11 ATP9B TMEM132C PHLDA1 ZNF644 DGKH BBX MAST2 TTYH1 DMXL2 OPHN1 PCM1 SLIT2 SLC25A37 WDFY3 NEGR1 TTC3 TBCB NAXE RAB32 KLHL29 RND2 S100A14 CDKN2D R3HDM2 FOSB TANC2 KIAA1958 CLOCK KDELR2 RPL36 SERGEF BACE1 PEX5L CRYBG3 ASCC3 FYB2 TOP2B FABP3 FARS2 DHRSX CADPS RERE AFF3 PIEZO2 NR4A1 FAT3 RFX3 SHISA9 RPL12 CDK5RAP2 TRIM9 YLPM1 FBL TBCK ASAH1 NBEA LMNA PIK3C3 USP36 FANCL GOLGA8A TAF1D HMGA2 SLC1A2 TXN ZNF608 PATJ COL25A1 RUNX1T1 TASOR2 ANKRD45 ROCK2 LSM5 NDUFAB1 PDE1A TERF2IP FSCN1 MICAL3 DAAM1 DOCK9 RANBP17 AGO1 NSD1 TCF7L1 GARNL3 ARHGAP5 VCL PTPRZ1 LAMA1 MTR NAP1L1 IPO5 PDE4D ZNF407 RSL1D1 PAPSS1 RPL15 KCNT2 NKTR CKS1B STAG1 MED13L RPL18 SOBP SRSF5 NFIA NF1 CRIM1 KMT2C TDRD3 FNBP4 TMEM178A EVL CUX1 UST SSH2 MT2A ASPM GNAS GYPC NSMCE2 HIBCH RPAP2 RREB1 STMN1 TMEM164 PKIB CHD9 ENOX2 PAWR RELN HNRNPA3 CCNB2 PIP5K1A SLC12A2 SLCO5A1 RGS7 RAVER2 H4C3 EDN1 FBXL4 NGLY1 CUL1 COL4A5 IDI1 RNF38 TLCD3B EIF4B H2AC20 WRN CDON RPL29 VIL1 PHF14 EXOC6B H2AX FBN2 TET1 WDR27 GNB3 PAK2 SPINT1 CHSY3 MFNG KAT6A ANKRD28 EP300 CHCHD2 ZNF704 ANAPC11 LIMA1 ACACA EDA OSBPL6 WDPCP NBAS VPS13C SLC2A3 TUBB2B EEF1B2 ICA1 ERCC6L2 ROR1 RPL35A NDUFA6 DDAH2 NOP58 PRTG AREG CAMK2N1 BPTF CASD1 FABP1 LYRM4 LAMA2 RYK TP53I11 NCKAP1 CADM1 DIP2C GDAP1L1 IGFBPL1 NICOL1 PHIP ANKHD1 RPL6 ATP11C JUN CDK13 CDC25C CDKL1 CDH6 SH3RF3 CLCN5 HLA-A BICD1 DCC SGPP2 TWIST1 ADAM10 BACH1 ATP2B1 PKD2 BUB3 TCEAL2 ZNF814 ARHGAP6 VAMP8 ASCL1 ANKIB1 PSPH KCNB2 SV2C ZIC4 ZSWIM6 ASAP2 MED12L TBL1X DHX9 PNPT1 H3C4 AKR7A2 PTPRK GNG4 GABARAPL2 TPD52L1 SMYD3 ATRX TMEM131L METTL8 GREB1L MKLN1 PTAR1 PCDH9 NAPA NETO2 NDST4 R3HDM1 GRIP1 SCLY CELF4 PREP TMEM120B UBE2B ARFGEF3 TRHDE ATP5MC3 USP3 LIMCH1 CD47 LARP4B BDP1 RGS10 PSPC1 LDAH APLP1 GPHN CCDC6 OLA1 SEC24B BCAS3 CNTN4 ORC2 QPRT TNRC6B DACH1 HSPA5 ERO1A SLC7A1 PCNX1 SSR3 PPP1CB PEAK1 TIAM2 ACAT2 SST RPS16 ABCC4 DPY19L3 CRYBA2 EFNA5 BASP1 TFAP2B CDCA2 SMOC1 UBB DRAXIN RYR2 OTULINL PRICKLE2 DOP1A TMEM131 UBE2E2 FOXP2 HDGFL3 NSUN6 BTG1 HECW2 HECTD4 USP10 CLMN PTBP2 ADCY9 ELF2 FDPS MSH3 GAPDH NES RGL1 RPL3 SDK2 TAFA5 PALM2AKAP2 CAMK4 SLC16A1 IER2 TUBB MAP6 JUNB YEATS2 HMGB1 ADGRL1 AUH STAC PLD3 VPS13A SYN3 SEC11C RPS3 STK3 LGALS3BP CEP192 KIF14 PRKCA AEBP2 SLCO3A1 PPP3R1 TTLL7 FBXW8 TRIM2 SMC3 ELAVL2 SARAF TSTD1 UBE3A CEP128 ZRANB3 TCF12 SMG7 SRRM3 SYT4 BMPR1B MECOM SRBD1 PTEN CDC20 DCUN1D4 NAV2 TLL1 NDUFB1 PRC1 CITED2 RPL8 H3C7 MSMO1 TEX15 TMEM163 CCDC138 FN1 EBF3 MYEF2 RPL10 MEIS1 FUBP1 DENND5A MAP4K3 REPS1 GRIA4 PHACTR1 CYBA NRN1 TMEM59 DDIT4 SMC5 CALM1 FAM193A MLLT3 PTPRG ZNF516 EBF1 DHFR CHD2 CDH1 SEZ6L2 PCCA COG5 GATAD2A CRACD DPYD ATXN2 FAM3B CAPZB TMEM135 RPS6 QKI KIF22 CD9 AP1S2 DDX10 INPP4A FAR1 RNF5 FYN MIF RAB3C RIF1 B2M TUSC3 FAF1 NTN1 SIMC1 ASXL1 ANAPC16 LONP2 PPP3CA EXOC6 ATG7 TUBB2A RTTN ATF3 NWD2 CDH2 FNBP1L SARS1 SRPK1 CSTPP1 XPO6 TTLL5 EIF4A2 ARID4B PTPN13 MXI1 GRIN2B RPS24 CCSER1 DENND1A TCEAL9 STMN4 RGL3 TEAD1 LUC7L3 SHPRH DPY19L2 CDCA8 AKAP9 RNF149 ZEB2 ZNF544 FUS DSCAM BLVRB EVI5 SPPL3 ZNF37A PIN1 TUBGCP3 AP2S1 MEIS2 RNASEH2C HIPK2 CCSER2 TNRC6C ETV6 HOMER1 SUMO2 BICC1 ESPN RCC2 DLK1 TOM1L1 RPL36AL TOP2A LHFPL2 INSR PLXDC2 CTNND2 PHLPP1 GRP MACROD2 SGCD GOLGA4 PDE3A ALDH1A1 AHCTF1 PRKN CARHSP1 CRABP1 SMIM22 ATR GNAQ ARMC8 NCOA1 RALGAPA1 MMS22L USP39 CASP3 RPS27A SERPINF1 PAX3 H1-5 INA SH3BGRL3 TTR NPM1 PPP6R2 EEA1 HES6 NETO1 NOP53 TSPAN8 LDLRAD3 NKAIN1 EZH2 GPBP1L1 PCSK1 SCD ATP6V1F ATP1B1 TPI1 DCLK1 HERC1 APBB2 DPP10 SPARC WNK2 FRMD4B DDX31 BCL11A NDC1 HELLS ADK SCARB1 H2AZ2 LMX1A NOVA1 ONECUT2 SPECC1L ASH1L DICER1 ZIC1 RBM33 NREP DDX17 NSMF WFDC1 KANSL1 XPO4 CLDN4 ENSA MAP1LC3A WDR7 PPDPF CPA6 AHI1 SND1 YWHAQ NINL ATXN2L RPS3A AGPAT4 MKI67 UBE2O FER NUP214 CDKN1A SUMF1 UNCX PELI2 FRA10AC1 PAPSS2 FOXP1 TRMT9B LHX2 NHSL1 DBI SLC39A11 XBP1 MCCC2 MAP2K5 IMMP2L HMBOX1 CMIP COL5A2 ALMS1 GPRIN3 EPB41 CCNY IARS1 SETD5 CTSB TNIK ADCY1 WDR45B ATF7IP SRP9 PSME1 QDPR CENPV RIMBP2 PCP4 SASH1 BSCL2 HDAC4 SLC8A1 NARS2 TAF4B ISG20 RPL11 CCDC88A SLC7A11 CHN1 GPC6 PTPRO MAP4 RPL26 FSTL5 MYO9A SMG1 HMGCS2 LSAMP IER3 PTK2 TNPO1 ZNF462 CLDN5 OGT MMP16 HIVEP1 CEBPD UQCR10 STAT5B PDSS2 TCEAL3 EPB41L3 UBE2E3 KALRN GSN NFX1 CENPW ABL2 CDC42BPA RPL18A BMPR1A RAPGEF4 SF3B3 BRWD1 SLC35F1 TENM2 TRERF1 RASA1 GALNT2 ENO2 WDR35 ECPAS SYNPR RCN2 SNX13 DLGAP5 USP33 CADM2 GLI3 MAP4K5 RPRD1A ERBB4 AP3B1 VMP1 XYLB MCL1 EYS PLEKHB2 SMARCAD1 PSMA7 RBM6 MAD1L1 SMARCC1 AP3S1 RPS10 SVIL IMPA2 BNIP3 EYA4 TPM2 PDIA5 GRB10 RAD51B UBE2G2 DYNLL1 FHL2 PAN3 PDS5B CDC42 ARPC1B CDKN1C CASZ1 MVB12B OSBPL10 ADGRL2 DCX LPAR3 KLF12 PKP4 UBAP2 ATXN10 TNRC6A ABCA3 PHB1 TIAM1 MARCKS BAZ2B CBLB CARNMT1 PLEKHA5 TCF4 MTHFD1L HILPDA AKR1B1 POU4F1 CERKL NFIB MBNL1 DCLK2 SYT14 PALLD PHF21B FBXL17 GPI ITFG1 CLDN6 HNRNPC SELENOI PTPRN EBF2 MDN1 TM7SF2 SKIC3 BEX3 PIBF1 KIAA1217 ATRN TDG LHFPL6 MTCL3 ARHGEF12 EXOC4 ZFHX3 MAP3K13 PHLDA2 COX7A2 PYGO1 NR2F1 NSF ATRNL1 KMT2A ARHGAP32 ARID1B CDCA3 NKAIN3 CALCA SCMH1 STXBP1 DOK6 OSBPL1A LDLRAD4 MYL12B RB1CC1 CXCR4 JPH1 RPS6KA5 PARD3 BNC2 VKORC1L1 CSTB BCLAF1 UHRF2 SEMA6A MT1X RIMS2 UQCRQ GLS LRRN1 LMBR1 PIM3 NOTCH2 OXR1 NRIP1 BTRC SMC4 TANC1 TMEM132D EIF1B GABRA5 ARFGEF1 NOP14 EYA2 RANBP2 POGZ ARF4 ANKRD17 ARL6IP1 SLX4IP MARK3 EIF2AK3 UBP1 CTBP2 ERRFI1 CPLX3 KCNMB4 TBC1D30 COBL WWC1 KPNA4 CNIH2 UNC5D ARHGAP17 ELAVL4 RMND5A CACNA1B NPAS3 CDK1 KRT18 WDR36 DLGAP1 SMAD2 H3-3A ENO1 TCF7L2 ZNF536 PHGR1 UBR4 H1-2 LARP1 ARL15 KLF4 FOXN3 TUBB4B SAT1 IQCB1 TPD52 CASK MBTD1 HDAC9 EIF2S2 MYO19 ATP6V1G1 PNRC1 CTSH STT3B P4HB CKAP2 NUP210 STS PFN1 MNAT1 REV3L BTBD9 TLK2 SLC4A7 RPS6KA3 TRPM7 GSTA1 CYP1B1 BTAF1 SLMAP COTL1 GGA2 C12orf75 DOCK1 NHS C19orf33 TERT VAMP2 C1orf21 PDS5A GCSH ZFAND3 TMEM245 HMGN2 CDYL MDM4 HMGA1 DNAJB9 PTMA INHA ABLIM1 MAML2 LCOR ZNF141 CNTNAP3B SNAP25 DUT ARPC3 TASP1 COL1A1 CELF1 CNTNAP2 PHACTR4 PPM1E VTI1A PITX1 PCLO PACS1 RPL37 UCK2 RAB25 LGR5 CLDN7 RPL31 MAPK1 H1-10 RGS16 ITCH GSE1 ACAP2 PTPRM CCNA2 HMGB2 RPS15A TBC1D4 PLD1 EXT1 IGF2BP2 MTHFD2 UBE2E1 PNN MAP3K2 PREX2 DIDO1 SEZ6L PUM3 UBC DSP TMEM178B CPNE7 SACS CHD6 NRCAM CHGA DROSHA TNFRSF12A EMP3 DST UBE2T JMJD1C CKS2 ID1 SHLD2 ELP4 CNOT6 PLAGL1 QSOX1 ARB2A MED13 GATAD2B FOXJ3 POSTN SCFD2 PSIP1 ROBO1 TRIM33 USP9X ADNP NCAM2 CPNE8 FAM120A TOX CCN1 CAMK2D CTNNA2 ZBTB20 TMEM181 MTCL1 NELL1 ANKH SLC35F3 PDE8A PUM1 PTPRD NIFK NMNAT2 CYB5R3 FGD4 HDAC8 ST6GAL2 TMEM141 ILF3 SFPQ RPS5 ANKS1B STX12 CENPA EPHA3 VPS53 ADM ERICH1 CRMP1 PLCH1 URB1 PERP ASXL2 STARD9 ZCCHC7 KLF10 TULP4 RPL21 MIPOL1 FRMD3 CLIC6 COXFA4L2 MIPEP FNIP1 KLHL32 ABHD2 KCTD8 NDUFV2 CDKN3 FAM162A RAB1A RPS19 GEMIN5 TNKS NPW ST6GALNAC5 H3C2 TMSB10 NUP98 SENP6 GMNN PBX3 SYBU SQLE RAB11FIP1 FBXO11 FXYD3 TRMT11 CAMTA1 RPL22L1 ZNRF2 GSTP1 ZNF532 ANKRD36C SEMA6D TXNDC17 SYNE2 VPS13B DHX15 COLGALT2 ARLN MCF2L2 STK33 SLC2A1 NAV3 APBA2 GSK3B SIRT2 PDLIM5 SOX11 NLGN1 HUNK OSBPL3 KCNK10 PKIA MAP3K20 TTF2 UBR3 N4BP2L2 HNF4A LY6E TENM3 HMMR S100A10 CCDC91 ACBD6 XKR6 RPL23 SORCS1 PPARG SLC7A2 TMEM117 KCNH8 RPS12 UNC5C PGK1 AMBRA1 GKAP1 SCAF8 CACNA1A YTHDC2 NEO1 RPS18 PPP1R12B EGLN3 ZWINT DPYSL2 TTC28 FAM185A EPHA4 NFATC3 RASD1 TRIB1 NAA35 ANO6 DOCK7 COL1A2 TM4SF1 XRN1 WDR43 ATG2B ARHGAP35 UBR5 RICTOR G3BP1 ROBO2 AFG2A RBFOX2 GNB2 CXXC5 SCLT1 GPATCH8 ARGLU1 FBXL7 BLTP1 FLOT1 RPL28 GUK1 LURAP1L PCLAF BCL2 GPX3 SMIM31 PDLIM3 HELZ KIF5C SCAI PPM1L CEP95 PON2 THSD7A DPYSL3 EEFSEC SOX4 HLA-B DDX11 APP TUT4 ADGRA3 PGM1 ADGRG1 BNIP3L PLCL2 CCDC50 BAD ZEB1 GALNTL6 PLD5 NT5C3A LGALS3 FTL LRP1B KLRG2 PICALM WAPL SEMA3E SSBP3 FDFT1 GTSE1 USP34 PIAS2 NR6A1 BRAF SOX5 MAPK8 RTN4 LPP STARD10 RBP1 TMTC2 SELENOM CFL1 S100A11 OXSR1 EGR4 MGAT4C GLDC FRYL PPP1R14A MGST2 ACAD11 A1BG SMG6 CHGB ST6GALNAC3 CSNK1E ADGRB3 MAN1A1 RPL24 ARID2 SESTD1 RPL5 PCBP1 PPP1R9A RBM26 CPE CRACR2A SLC25A21 UQCR11 UBE3D HMGN1 CALB1 ATP8A1 AGTPBP1 BCL7A CYB5A CEP15 TPM1 CALR MAPKAP1 TMEFF1 CD151 NEFM TSPAN18 GNG3 ADAMTS20 PLCB4 SLBP MAN2A1 HNRNPU ERGIC3 FRAS1 DPYSL5 ATP5MC1 EIF3M XXYLT1 RDX TTC7B ZMYM4 GRID2 TRPS1 ADCYAP1 RFX7 HSPA8 CACNA2D1 GPM6B RPL41 GAP43 CXADR CEP83 COX17 RABGAP1L LMO7 TMSB4X CST3 FTO RPL7A EIF3G FKBP1B PRPF40B NR2F2 NHLH1 LRMDA IL1RAPL1 HNRNPA0 GAS2L3 BTG2 CMSS1 RPL7 SETD2 ECH1 PRKDC DTYMK NEDD4L TIMP1 HSPE1 LEF1 SEPTIN6 SUB1 CCNB1IP1 KIF2C ARIH1 ARPC2 ALDOC THADA ZRANB2 CAMK1D TFPI2 SRGAP3 NUP153 ATM H1-4 COMMD10 RWDD4 CSMD1 RPS4X PRKAG2 PMS1 NKAIN2 GNB1 YAP1 MTAP CALM2 SPAG9 THSD7B RCL1 CNTLN E2F3 LRRC8D HES5 PPP1R17 XPO5 ELF1 DUSP4 NUBPL INSIG1 TPM4 OPA1 ANKRD36 PDIA3 TSPAN5 LRBA DOCK4 ASPHD1 KIF1B RAPGEF6 SCG5 PGRMC1 PFDN2 NAV1 RPS21 CNN3 DPYSL4 CLSPN ARHGEF10 GALNT14 ZNF721 MPDZ ANKRD10 ATG10 TPT1 LSR ST18 GIGYF1 LARS2 CDKAL1 LRRC75A BCAM TUBB3 TUBA1C NNAT RAPGEF5 NCOR1 DLG1 PARD3B MRPL41 CTNNA3 ETS2 WDR70 TMEM9 NUSAP1 PALS2 SFSWAP TBCD KISS1R RRM2 PRP4K GALNT18 MLLT11 CCDC57 PAM VPS13D ERBIN OTUD7A FGFR1 WSB1 AGAP1 AGAP3 TCIM ACTB GADD45A RPS17 F11R ENOX1 PUM2 RFX4 SPIDR TRPM3 HNRNPA1 HS6ST2 MYCBP2 CROCC HIVEP3 TUBA4A C12orf57 ARHGAP10 KRT8 RHOBTB3 SVIP TYMS PKM MARCKSL1 SGMS1 VPS8 TARBP1 SCAMP5 ATP6V0E1 IQCJ-SCHIP1 WWOX S100A6 ZNF638 KIF16B HERC4 HYDIN PKNOX2 NLK ADGRV1 TRIM44 TFDP2 EHBP1 LIN28B RASAL2 GMDS UCP2 PCBP3 PLCB1 RPS23 EEF1G ANKS1A MYL6 NAP1L4 STXBP5L JUND ZNF804A NDUFAF6 RBM47 TUBA1A BIRC5 MID1 RAPGEF2 AGPAT3 VCAN RPS7 LRFN5 ZFP36L1 SERINC2 NELL2 KIAA1671 THRB CPSF6 FGL1 TCEAL8 CRABP2 ABCC1 UBAC2 RCC1 MYH9 PTP4A3 SULT1C4 WWC2 HEATR1 ANK3 ERC1 MSI1 CFDP1 NIN NCOA2 DENND4A CNNM2 NSD3 ALG13 FANCC RBPJ MYL12A SLC25A6 RPL27 SCARB2 FNDC3A MAP3K21 RPS6KA2 MME NPC2 URI1 JAM3 NDUFAF2 SSTR2 NEBL KPNA2 RAP1GAP2 IGF2BP3 BMPR2 ARPP19 NACA USP24 PAX6 BAMBI MAN1A2 RHBDD1 CDK8 SNCG GRIK2 BMP6 CLIC1 NRG3 RBM20 MORF4L2 ZDHHC14 DNAH14 SPINT2 NCKAP5 ASAP1 PLP2 RACK1 CREB5 BEX1 XPO1 PBX1 ADAMTS17 DPH6 RORB GPM6A PDE7A RPS9 TMPO PHKB AHCYL2 H2AZ1 ZNRF3 NPIPB5 EEF1A1 TNPO2 CSRP2 TOX3 CTPS2 CTIF CXCL8 CENPF APOE ARSL MSI2

Column: elife-93170-supp1.xlsx-Supplementary_File_1b-Unnamed_7
Genes (2240): SH3BGRL3 CSMD1 BMERB1 CPNE7 TSPAN5 LDLRAD3 RPS7 UCP2 LAMA2 PKIB PCLAF CXXC5 KLF12 NBL1 KCNB2 F11R GNG3 GTSE1 NR4A1 RPS13 CDKN2D RALGAPA2 FUT8 SH3RF3 NKAIN2 APOE TUBB2A RNF216 NR6A1 TTC27 RPL8 USP39 ZCCHC7 ARPP19 CEP170 P4HB CNTN3 ADM PPP1R12B RPS21 BUB3 LARP4 CASZ1 KLF7 GSTO1 BLVRB ADAMTS19 PTPRJ EPB41 RPSA NRCAM NSD2 MAST2 SELENOK SKIC3 TAF15 KLHL13 TPD52L1 FAM185A MAD2L1 GRIK2 MBTD1 UQCR10 STXBP5L LYRM4 CPA6 RPRD1A TMPO RAB3C EPHA5 SASH1 FANCL BCAM KMT2E HOMER1 KLF6 SOX11 INSM1 GPR137C ZRANB2 CLIC6 RPS23 KPNA2 ADGRV1 TMEM163 BABAM2 ECH1 CAMK2D CD2AP STAT5B AKAP9 HIVEP3 RGL1 GMDS FANCA E2F1 ILF3 GATAD2A NDUFV2 ACACA NDUFB1 DYNLL1 RPL22L1 RPS10 CAB39 MAP4 USP25 MAP3K2 ATXN2L CRIM1 XRN1 PEX5L WWP1 SLBP WRN CD47 KIF2C UBE2E3 TOP2A ITGA4 FGD4 SCAI KLF5 USP9X GPATCH8 VKORC1L1 AHCTF1 SIVA1 TBCK CRMP1 HES1 NELL1 COXFA4L2 TENT2 KRT8 GFRA1 HNF4A SYP GPM6B UBP1 OTX2 RORA HNRNPC GAP43 PGRMC1 TSPAN18 CCDC200 GUK1 FBXL7 PALM2AKAP2 CADPS2 TUSC3 UBE2C NWD2 PAPSS2 USP31 SSBP2 SUPT3H ARSL DSTN DHX9 SMOC1 SEMA3A PSMA7 KIF13A HES5 FSTL5 TENT4A KIAA1217 ASAP1 SRI ADCY9 EIF4G3 NCOA1 ATF3 TNRC6C IP6K2 LHX2 FKBP1B NARS2 ARIH1 NRIP1 MARCKS PIAS1 DACH2 LARGE1 DENND5A AFF2 TUBB2B NDUFB2 FNDC3A DOCK7 CLIC1 NKTR ITCH BCKDHB PTPRG TP53I11 RPS4X ENOSF1 SLCO3A1 ADGRB3 HILPDA ZNF814 RPS16 USP10 ZNF804A ATXN10 UBC EEF1A2 PLD1 TAF1D FOXJ3 TAGLN3 DENND1A DICER1 GPM6A RDX ATF7IP CNOT6 BAZ2B WDPCP SEPTIN6 TFAP2D GLUL CENPA ARHGAP35 VWA5B1 SYT14 KITLG FAM3B RALGAPA1 MKI67 SNCG WDR36 AP3S1 DHRSX DIDO1 IL1RAPL1 SEZ6L2 WWC2 HS6ST2 TUBGCP3 GPBP1L1 RHBDL3 ORC6 PPP6R2 VPS13C IMMP2L DTNA HMGA2 TANC1 RPL31 GRID2 FOCAD CEP112 NEDD4L PKM CENPE MLLT3 AHI1 DYNC2H1 RPS18 XPO5 GOLGA4 ZNF292 ANAPC16 DCUN1D4 RPL32 WDR43 RPL36 ZNF704 KIF14 AFG2A LMX1A RPS27A ATXN2 ANKHD1 SETD2 FXYD3 B2M STRN3 ANK3 COX7A2 DGKH BBLN SPPL3 NKAIN3 RPS14 TXN GGA2 NAT10 TDG ARPC2 DSCAML1 PRTG DTYMK MNAT1 ID3 ESPN CSPP1 NCOR1 CMSS1 FARSB RFX3 FBXW7 CSTB R3HDM1 NF1 USP3 FOXN3 FTH1 RNF38 GNAQ TAF4B PPDPF MMS22L FRAS1 C19orf33 ANKRD10 AP2S1 GKAP1 SHPRH SHLD2 CENPX SEC24B DHFR STMN1 CUL3 ARL15 CSGALNACT1 RPL7A LRP1B SCAPER SLC12A2 SUMO2 NUP153 DNAJC12 SESTD1 ROBO1 SMARCAD1 FAM163A SH3D19 NOP14 PTPN13 PHACTR4 NR2F2 CTSH WDR70 PHF3 PDE8A WSB1 ABL2 FRA10AC1 QDPR PHIP CDH6 RPL9 PHPT1 CDK13 TRIB3 CLCN5 RIMBP2 TMEM117 TRIM9 RAP1GDS1 ZNF462 CENPW SEMA6D RNGTT GNB2 LDHA MIF ATP5MC1 ZSWIM6 NPW SORCS1 UBR5 ERBIN EEF1D KALRN TXNIP DPYSL4 ATF5 PPM1L QSOX1 SLC35F1 LARS1 ERC1 DYNLRB1 GALNT18 CUL4A NDUFAB1 H2AC11 CCNA2 ZFAND6 RAB11A CDKL1 CPE AMBRA1 BACH1 ZNF544 PPP1R17 MYL12B LINGO2 PACS1 ASAP2 ADARB1 OTUD7A RBFOX2 MEIS2 ZNF407 CKS1B MDM4 DCTN2 USP15 TBC1D4 DMXL2 HNRNPA3 JAKMIP2 SHOX2 PHLDA2 NIPBL EIF3A CARHSP1 SRP14 VPS13A TMEM245 ARID1B PCBP1 ACAP2 DBI CKS2 PLAGL1 CEP85L FRMD4A PALLD RPS2 ESRRG RAB11FIP1 HNRNPA1 TNIK MYC RCL1 PTPRS MYL6 LHFPL2 MLLT10 IPO7 KPNA4 SULT1C4 SIK3 EIF1 SDK2 SAFB COL1A2 THADA HMGA1 TMEM131L CUL1 PLEKHA5 SMG6 COBL H3-3B DPY19L3 DDX5 ATP8A1 CERS6 UBE3D ROCK2 TRRAP RPL14 MGAT4C ADAMTS20 CLDN4 PGAP1 TBC1D30 C12orf75 CDH1 GABARAP DLG1 NEFM GSK3B CDKAL1 PON2 MCL1 AGPAT2 RBP1 ZFP36L1 CLDN3 UBR3 GOLGA8A TTLL5 NGRN TMEFF1 YTHDC2 GNAS PHF14 EEFSEC CDKN1A RPL35 SELENOW EVL SSH2 EBF2 PPP3R1 ITPR1 MIB1 HEATR1 RBM6 GLCCI1 SLC38A1 EFNA5 FAF1 ARID4B GTF2IRD1 RAB32 MON2 SGCD SERPINH1 CCDC91 TAOK1 JUNB CTIF AFAP1 ANKRD11 SNX13 IFITM2 CACHD1 ATP5MC3 TRA2A PYGO1 ZNF532 CD151 KIF16B ABR OSBPL6 MAN2A1 ECPAS PTP4A3 ANKS1B RAB3GAP1 SF3B6 MEIS1 TUBA1B SYNE2 SPEN DCLK2 TENT5A ATXN7L1 RICTOR ARHGEF12 ROBO2 MLLT11 CLDN7 FMNL2 SPATA13 SLC7A1 COTL1 SMIM31 ITM2B CAPZB BMP6 UCK2 RPL30 PHF21A KLHDC8A KISS1R FABP3 NAA15 TXNDC17 SND1 EIF3M H2AC20 PTEN KCNT2 NOL4 EEF1G EIF4B LARP4B RBM39 PAN3 SRRM4 ANAPC1 FHL2 ARFGEF1 NT5C3A CST3 NGLY1 LGALS3 GRP MRTFB SEMA6A SYN3 MAD1L1 TERT SLC39A11 DOP1A GABRA5 RBM26 MPPED2 CDK8 EIF3G MAP4K3 PPFIA2 TLE4 ZNF721 SEZ6L APBA2 CERKL CHSY3 ATG2B SHF TPX2 ATG10 IPO9 FSD1L ADGRG1 RPS28 CDCA3 BIRC6 ALDH18A1 RPS19 SORBS2 ZWINT CLASP2 FMN2 BTBD9 BDP1 KIF1B KCNQ3 INSIG1 BCL2 TRIM44 FBXL17 PIP5K1B CAMK4 MAP4K5 TAFA5 AGAP3 ADGRA3 RELN GEMIN5 LAMA1 SERPINF1 FSCN1 ZNF141 TPI1 PRDX5 FABP5 PTPRK BCAS3 ADCYAP1 TMED9 ATRNL1 VMP1 SLC1A3 FUS EIF3B POLR1A CBFA2T2 NUP214 FDFT1 NETO1 NOP10 PDIA3 HOOK2 CDKN1C FBN2 HYDIN NRXN1 TTR WAC MTHFD1L ALMS1 PAM KMT2C ATAD2B WDR7 CYB5A SRGAP1 ATP9B POLR1D COL5A2 PPARG GIMD1 HERC2 ST18 TNRC6B CNTLN RGS17 TCF7L2 CCSER1 NDST4 DPYSL5 SMG7 BCAT1 PCLO DIP2C HNRNPU CDC25C NSD3 ATRX CCDC6 CENPV NDUFA6 VPS13B MKLN1 ECT2 PRICKLE2 CCN1 NOL10 HCFC1R1 GNB1 PKN2 RGS7 NPM1 FDPS ST6GALNAC3 RPL10 RPS12 CRYBG3 C8orf82 EPHA7 TIAM1 TMTC2 NAA25 PAFAH1B1 H3C4 STAG1 RAD51B LRP6 CEBPD PCNX1 GPI EGLN3 RPL18A NETO2 REV3L RPL15 ZIC1 NAA35 PSRC1 FANCC ARFGEF3 RND2 SELENOI H2AX ERGIC3 SMYD3 MARK1 CYB5R3 RSPO1 RFX7 SMIM22 OXSR1 RTTN CTNNA2 SLC2A13 FAR1 PDS5A PMAIP1 FYN TNRC6A LRIG1 KMT2A IGFBPL1 ERICH1 PDIA5 C1orf21 WWOX MT2A VIL1 CKB ICA1 CTNND2 SRPK1 PHLPP1 MAGI3 TRIM33 PCM1 CRYBA2 PLCB4 ZNF638 FTO TENM4 ATM ARGLU1 COL2A1 AUTS2 NHSL1 SAT1 CCNB1IP1 WAPL MAPK1 LAPTM4A GDI1 CDK5RAP2 MGA SSTR2 RIF1 RASAL2 ARL6IP1 ANXA2 CYCS TCEAL3 IGF2BP3 PIBF1 NDC1 ADAM10 LONP2 SGMS1 CNNM1 GDAP1L1 TYMS MAPK8 ELAVL2 XPO1 JPT1 CRACD LPAR3 NSMF NOP53 ARF4 WNK2 GIGYF2 IQCJ-SCHIP1 MAGI1 DENND4A TOX SUB1 DYRK1A FAM117B PHACTR1 FSTL4 DIAPH2 TFPI2 RYR2 PRPF40B NCOA2 SUMF1 BAD G3BP1 IQCB1 RPL11 PLCH1 ENO1 PSMB2 DCLK1 MACC1 RPS17 CELF4 TFAP2B SYNPR TMEM120B TMEM181 PITX1 EPHA3 XPO6 SNAP25 HMGCS1 IGF2BP2 KDM1A TMEM131 FGL1 CRACR2A AGTPBP1 GALNTL6 CNIH2 ANKS1A ALDH1A1 CKAP5 SYT1 PDE1A PLCL2 HMGN3 GPX3 AREG BBX TLL1 ZDHHC21 GRB10 FBL APLP1 DNAJB6 RANBP17 FARP1 PDZD8 TBL1X LDB2 AKT3 GRIN2B VPS13D EP300 QKI PHC3 SIPA1L1 TARBP1 TIAM2 MED12L SGPP2 PPP1R9A AP1S2 HES6 AGPAT5 TRA2B RASD1 HUNK AURKB NTM NBEA VWA8 FOXP2 SERF2 LPP PTPRD EIF3D SPAG9 CAMSAP2 DYNLT1 E2F3 H4C3 FBXW8 RPL26 SRBD1 ANAPC11 THSD7B PKNOX2 RPL37 MDM2 TLK1 COL1A1 GPRIN3 PRIM2 ATRN RPRD2 NFKBIA FHIT MAGI2 ORC2 AKAP13 TFDP2 NALF1 IGFBP2 USP34 HNRNPD NLN IFI6 HSPA5 PRKAG2 NMNAT2 IGFBP5 TCEAL7 EEF2K GADD45G DPP10 S100A14 PARD3B DCC PTPRN2 PMS1 NDUFAF2 KCTD8 DHX15 HMMR MTREX OPA1 SPIDR SMC3 RSL1D1 CAMKMT TUBB3 IGSF1 ST3GAL3 EYA1 PGM1 TYW1 CACNA1B PAXBP1 RTN4 NIN HNMT PRMT3 RPL18 ARPC1B SLX4IP NRN1 SFMBT2 OSBPL1A POMP PIEZO2 CADPS MAML3 XKR6 SSBP3 OSBPL3 MSRA DSCAM RAB25 LMBR1 XPO4 PHGR1 PPM1E MAML2 NSUN6 LRRN1 ZBTB20 DDX17 FOS RPL5 ANKRD36C WWC1 CDH2 SENP6 SLC36A4 LSR STK39 TSC22D1 DCAF10 GCSH PPP1CB PUM2 LRP2 RORB OPHN1 FAT3 MYL12A IFT54 BCLAF1 TTF2 NPIPB5 H1-4 TPM4 CRACR2B ADD3 HERC4 DOK6 PKD2 PHKB SCD PFN2 PRSS23 AURKA RAP1GAP2 DPH6 TBC1D22A CCN2 TSEN2 A1BG BCL7A RPL34 MANF SLC16A10 HDAC9 ZFAND3 ITFG1 LURAP1L FAM135A KIAA1671 PHF21B DDHD1 MARCKSL1 SLIT2 SST STOX2 MFNG ATP6V0E2 NXN TEAD1 BNIP3L ATP2B1 VPS54 ID4 RHOB RREB1 CLMN AOPEP PEAK1 HLA-A TSPAN8 SLCO5A1 PPP3CA SFSWAP PDZRN3 MAP4K4 TUBA1A PNPT1 UBE2T GNG4 KCNK10 KCNH7 YEATS2 NSF PAPSS1 USP33 TET1 SESN3 GRIA4 FYB2 UBE2E2 PCBP3 LHX9 THSD7A TSTD1 OSBPL10 CAMK1D SLC3A2 GREB1L UBE2K MTCL3 EXOC4 PIK3C3 PSPC1 CREB5 EZH2 DLGAP5 WFDC2 RPS6 PDLIM3 XXYLT1 YLPM1 CSNK1E BEX3 ROR1 MBD5 RNF150 OTUD4 MXI1 PGAM1 ADAM22 SCLY RB1CC1 UBE2E1 CADM1 RBM47 PPP1R15A HMGCS2 URI1 SLC1A2 CDC42BPA DENND5B LARP1 ABTB3 ATF7IP2 CHCHD3 ANKRD36 FAM120A RGS16 STT3B IGF1R CREBBP CLDN5 FHOD3 TTC28 EXOC6B SLC6A15 TWIST1 DDX10 KLHL24 MIPOL1 METTL15 LRMDA YAP1 CEP95 BRWD1 RPAP2 XBP1 ZNF148 SBF2 SF3B3 NDUFAF6 CALR CD9 EBF3 APP PCDH7 ARHGAP5 ZNF516 RTN1 EPB41L4A TCEAL9 CHCHD2 BAZ1B CCNB2 RPL13 MAP3K13 CACNA1A FRYL BLTP1 CCNB1 ALDOC ATP6V1F DDX11 RPL24 CTSL IDI1 SPECC1L FAM13A PIP5K1A BTF3 SIRT2 TMED2 MTR RGL3 NUP98 HIBADH LARS2 LGR4 FAT1 CARNMT1 FADS1 RPS9 NKAIN1 SV2C MBNL1 PUM1 KLK12 UST NAA16 CNTN2 H1-5 KIAA1328 KANK1 ST14 FNIP1 SETBP1 TCERG1 ALCAM PELI2 ASPH GLI3 AKR7A2 FARS2 CRABP1 MYCBP2 ADCY3 PNRC1 PTPRN NEUROD1 PLXDC2 INHA SFPQ UNCX NUP160 SLC25A21 LARP1B ZMYM4 QSER1 ANO6 CACNA2D1 SMARCC1 RPS6KA5 NRXN3 ETS2 EHMT1 CDC42EP3 PBX3 HUWE1 THRB MAP1LC3A TEX10 MDN1 ST6GAL2 TMSB4X BTG3 TRAF3 JPH1 PERP RYK CDK1 MYO9A MECOM GAPDH SCN3A AHCYL2 TPT1 CLASP1 PBX1 OGT FNBP4 YWHAH IMPA2 NEO1 URB1 UBE2B INSR PSME4 DUT ASXL2 PARD3 H2AZ2 MTAP XYLB HECW2 RPL41 HMGN1 RACK1 SERINC2 ZNF827 CHD7 PCCA ADNP SYCP2L SOX2 CDH7 RAPGEF5 MYEF2 RNASEH2C NR2F1 R3HDM2 GALNT2 HSPE1 BEX1 HMGB3 EDN1 DNAH14 LDAH FTL ST6GALNAC5 STK33 CKAP2 BTAF1 RPL3 PRKCA GINS2 EIF2S2 MEF2A DNAJB1 TNKS RNF130 AGPAT4 MIPEP GUCY1A2 RAPGEF4 CCDC57 STARD10 UNC5C CALCA SRPK2 KHDRBS1 PTMA CCER2 KRT19 PHLDA1 AGO2 CASK AGR2 RPL7 LY6E ATP11A CTBP2 HELLS RIMS2 INPP4A MME MED13 PAK2 BASP1 RPS24 ATG7 CPNE8 SLMAP BAALC C12orf57 CMIP FEN1 CLSPN CASP3 SRSF10 TUT4 PLCB1 PDE10A APBB2 GNB3 RAPGEF6 ACAT2 DEPDC1B RPL19 IDH2 ZEB2 EXT1 KIF22 ZNF521 MAP3K20 UQCR11 COL4A5 PRKCE EGR1 ISG20 LGR5 STX12 CEP15 GRIP1 IER2 KIF5C FKBP9 LHFPL6 OTULINL NLGN1 PTPRM HSPA1A FOSB CSTPP1 FER C18orf32 CLDN6 PDE3B CEP350 KLHL29 NUF2 GSE1 TUBA1C NAV1 MGAT5 KAT6B PBRM1 PSPH ADCY1 SLC4A7 ID1 LSM14A GARNL3 DSP PDE7A NREP SAMD12 TCF7L1 MGST3 BSCL2 CTPS2 ETV6 BMPR2 COG5 TPD52 ACTB TNPO1 NUP210 KDM4C NFIA TTC17 ARB2A VPS8 CFDP1 DROSHA SPG7 ERC2 COMMD10 UBAP2 ZFR LRRC7 ARPC5 PTPN4 SDK1 MTHFD2 PRKDC TNFRSF12A MED13L RBM20 ERBB4 UHRF2 STRBP ADK SRGAP3 CABLES1 H2AZ1 ATP6V0B ZNF608 ZRANB3 EEF1A1 ARHGAP10 ELF2 ADGRL2 ARHGAP32 NPEPPS RHOBTB3 PIAS2 SCARB2 TMEM164 ZIC4 AGO1 ASAH1 MARK3 SCMH1 NTN1 ATR PITPNB RUNX1T1 RPL39 VIM NAPA RUFY3 TCEAL8 ANKRD45 SMC5 CEP192 TRERF1 AKAP6 VAMP2 ARLN EGR4 AEBP2 RRM2 B4GALT5 MACF1 GNGT1 MBOAT2 TCF4 CPLX2 ABCC4 TBC1D32 PAX6 JUND POLA1 CCDC138 N4BP2L2 RPL36AL MAN1A1 RABEP1 PDCD5 HECTD4 SIMC1 CLYBL CALM2 IRAK1BP1 PAX3 VCL ARID2 ARHGAP6 PEG10 LUC7L3 BRAF TLN2 GSTA1 LDLRAD4 ELF3 SMAD2 FAM162A EBF1 ULK4 DEK FAM110B SEMA3E BIRC5 PLD3 RPL23 MGST2 NPAS3 ENAH DAAM1 BNC2 DDIT4 TBCD GABRB3 TMSB15A SCAMP5 TTC3 PTBP2 MACROD2 WDR45B APOBEC3C SMCHD1 ABLIM1 BTG1 RALYL ARHGAP17 IFITM3 MTCL1 CDK14 TM7SF2 SOX5 DOCK3 RANBP2 TRIB1 CNTNAP3B CAMK2N1 POU2F1 COL25A1 DRAXIN METTL8 ASXL1 LSM5 HPCAL1 ENO2 UBE2G2 FRMD4B SARAF ACBD6 PUS7 CHGB RBM33 TOM1L1 MAN1A2 UBR1 DST CNNM2 USP13 CHD2 H3C8 EPCAM NRG3 TLK2 SLC2A1 ABCC1 NOTCH2 ANKRD17 UBE3C RNF169 CDC42 ANK2 ADGRL1 KLF4 PATJ CCNY EMP3 CDYL AGPAT3 TMEM178A FCHSD2 NFX1 DOCK9 JARID2 TNPO2 SCLT1 SLC7A5 UBR4 RHBDD1 IPO5 SPARC SLC16A1 LCORL CHGA TMEM141 SVIL TMEM135 HNRNPH1 ENOX1 HNRNPA0 CTSB USP24 CRADD EIF4A2 NIFK RAPGEF2 SMAD9 MVB12B CDCA2 RWDD4 SLC7A2 CEP128 DIP2B MSI1 EEF1B2 PPP2R5E ZFHX3 JAM3 ZEB1 TDRD3 ZFHX4 AUH NEGR1 AGO3 NAV2 LSAMP CYBA TTC7B NAP1L1 GATAD2B CROCC EPS15 RPL22 H1-2 PREX2 MDK DPYSL3 ERN1 TANC2 BRK1 RFX4 STMN4 ZNF609 FBXL4 NAXE ARMC8 OLA1 TRIO LIN28B CPLX3 RCC2 MPDZ ELAVL3 SACS VAMP8 ZNF385D ATP6V1G1 RAVER2 DOCK1 HLA-B NES CENPF POGZ B4GALNT3 ELAVL4 RPL10A PPP6R3 TFF3 CHRM3 RPS15A NHLH1 SCFD2 CECR2 PRDX1 PCP4 OXR1 TLCD3B PLD5 SLC8A1 NAP1L4 FAM120B RPL29 CALM1 ASH1L CDON RAB3GAP2 PRRC2B JMJD1C MYO19 JUN PRC1 GABARAPL2 PRKG1 CD24 RPL21 TPM2 HDAC4 GPHN WDR59 BACE1 MYO1E GDAP1 DDAH2 KHDRBS2 CHMP4B KLHL32 KIF21A ZFP36 SLC2A3 FAM171A1 DOCK4 H3C2 DLGAP1 SLC25A6 GSTP1 TMEM132C KIAA1958 PCSK1 TRHDE KCNMB4 PARG NICOL1 CA9 BICC1 CFL1 CYSTM1 TMEM132D NOVA1 GLS SETD5 NLK MMP16 MAPKAP1 PCSK1N RPL6 KLRG2 PRKAA2 ZMYM2 KIAA0232 STK3 BAMBI SLC23A2 RPS6KA2 RPL17 KLC1 PUM3 SEC61G PLK1 KAT6A TTLL7 KDELR2 PTPRZ1 RPL35A MAP2K5 HMGB2 TTL NSD1 TENM2 MCF2L2 TTYH1 UBE2S ADAM23 SVIP UBE3A YWHAQ ANKIB1 ELP4 RCOR1 CNTN4 PDE3A NNAT FNBP1L AGAP1 PDS5B DTNB ATP1B1 TAGLN2 TRMT11 CALD1 SRP9 PKP4 PCBP4 CAPRIN1 SPINT2 ATE1 UVRAG DPYD HS2ST1 RPTOR AP3B1 OCIAD2 WASF3 PDE4D USP36 ASCC3 MGST1 PREP TCF12 FAM193A USP7 FN1 HELZ VTI1A DDX31 LRPPRC EHBP1 HSBP1 CRABP2 RHOC HMGB1 TRIM2 GOLM1 TRPM7 MYH10 GSN PLP2 STXBP5 CXADR DYM SCG5 RPL27 BAZ1A CTNNA3 NOP58 AP1M2 ADAMTS2 MSMO1 TRPM3 NRF1 SQSTM1 SLC44A5 TMEM59 LCOR DPY19L2 ZMAT4 REPS1 PGK1 KATNBL1 HDGFL3 KCNQ5 CDC20 MAP2 SPIRE1 NFIB HIPK2 ARPC3 CASD1 H1-3 FOXK2 GMNN RCC1 ERO1A STMN2 KANSL1 NBAS LRBA RANBP1 TASP1 RPS6KA3 AFDN RBPJ EXOC6 CPSF6 MAPK10 EYA2 EEA1 NCAM2 DCX CCDC88A INA PCNA HLA-C PTPRA NELL2 TOP2B PICALM INVS HERC1 RNF5 SLC16A3 ERRFI1 SRRM3 MSI2 SRSF5 BACH2 ADGRL3 WFDC1 SOS1 INHBA TRAK1 IQGAP2 RCN2 ELF1 MICAL3 CCNI CHN1 ACAD11 PNN CAMTA1 SLC25A37 PKIA FLOT1 SINHCAF EDA SYBU COL4A2 CHCHD6 EYA4 UTP20 LEF1 DNAJB9 NPC2 NCKAP5 MAP1B SRSF1 S100A10 NUSAP1 CNN3 CNOT1 SMC4 STARD9 CBLB SMG1 FUBP1 GALNT13 BNIP3 ASPM GYPC XPR1 RAB1A MARCHF6 EVI5 SPON1 TIMP1 NEK2 TEX15 COX17 LRRC75A H3C15 TCEAL2 WASF1 CSRP2 PAIP2 SPINK1 UNC5D POSTN CALN1 RNF149 ADAMTS17 PIM3 ZNRF2 S100A11 MSH3 HERPUD1 UGGT2 NAV3 CYP1B1 PFN1 LIMCH1 MAP6 POU4F1 PHB1 ANKH TUBA4A LRRC8D PSME1 RMND5A AKR1B1 LMNA MRPL41 DIS3L2 POU6F2 SPINT1 GALNT14 TCIM COP1 DGKD TMEM9 FXYD5 SMAD3 DLG2 FOXP1 WDFY3 PAWR ZDHHC14 NUBPL TERF2IP STS CXCL8 ABHD2 ERCC6L2 RPS3 ACTN4 TBC1D5 RSRC1 PSIP1 MT1X KRT7 H3C7 PTAR1 BMPR1B SLC35F3 SUGCT CLU PMM2 RABGAP1L TENM3 HPCA SEC11C ATP6V0E1 TPM1 PPP1R14A TM4SF1 CD63 OAZ1 EP400 CUX1 GIGYF1 NACA SERGEF ID2 EDIL3 EIF2AK3 SNX25 UBE2O MAP3K4 PTTG1 FBXO11 ZBTB16 FAM184B INO80 TMSB10 DDX46 SUCO VPS53 LMO7 GPC6 NINL CCDC50 PSD3 GOLIM4 ENSA HIVEP1 STXBP1 WDR35 UQCRQ SOBP BICD1 TOX3 PDLIM5 TUBB ABCA3 MID1 RNF144A CITED2 CNTNAP2 KDM2A KLF10 MEAF6 CALB1 CADM2 GAS2L3 H1-10 IARS1 TPP2 PDSS2 MYH9 G0S2 LIMA1 MCCC2 HDAC8 TMEM178B TULP4 PIK3R3 RASA1 TBCB EIF1B DPYSL2 PTK2 LGALS3BP SCG2 ST6GAL1 KRT18 BPTF TMEM14A UBAC2 RPS3A COLGALT2 AFF3 ENOX2 MAP3K21 UBB RPS5 QPRT STAC SCARB1 EYS DZIP1 GAB1 LRFN5 GLDC SELENOM CXCR4 SEPTIN11 TMEM256 CELF1 PFDN2 TBL1XR1 WDR27 RERE NCAM1 ALG13 ZCCHC14 GTF2I SCG3 HIBCH CHD9 CDKN3 PRKN SNRNP200 KCNH8 NEBL WNK1 ASCL1 H3-3A DUSP4 ZNF644 PLEKHB2 ATP13A3 DCXR HECTD1 NFATC3 PAK3 RGS10 MORF4L2 TRMT9B BMPR1A CDCA8 TUBB4B HMBOX1 CELF2 EPHA4 DACH1 MACROH2A1 TRPS1 ERG28 PIN1 CEP83 PCDH9 ZFYVE9 LRCH1 SOX4 FABP1 ZNRF3 CENPP S100A6 RPL12 GADD45A TASOR2 CALY DGKB NHS FGFR1 NSMCE2 TLE5 VCAN NCKAP1 SCAF8 ZNF536 BTG2 OST4 HSPA8 ZNF37A PTPRO FRMD3 SHISA9 DENND1B BCL11A HIGD1A SLC7A11 ATP11C BTRC ASPHD1 QTMAN SAMD4A ANTXR1 SYT4 HMGN2 EPB41L3 CLOCK SQLE PRP4K ONECUT2 RPL28 ANKRD28 IER3 FRMD5 GDF15 CHD6 SSR3 DLK1 ARHGEF10 CCSER2
